Paper: PMC12471284
Source: Rummagene, which extracts columns of genes from supplementary tables. Genes are given as human symbols even where the study used another organism, and not in the table's order.

Column: life-15-01459.nxml-Table_2-Gene; life-15-01459.nxml-Table_3-Gene
Genes (9): BAIAP2L1, GCKR, JMJD1C, NR2F2, PPP1R21, PRMT6, SHBG, SLCO1B1, ZBTB10
